Paper: PMC11445528 (part 1 of 2)
Source: Rummagene, which extracts columns of genes from supplementary tables. Genes are given as human symbols even where the study used another organism, and not in the table's order.

Column: 44318_2024_208_MOESM4_ESM.xlsx-AA-ID
Genes (103): ZNF561, C7orf25, MAP4K5, WARS1, CENPA, CHD1L, HTRA2, MPHOSPH9, MYNN, ABHD5, PHB2, TMPRSS3, ZNF3, HECTD1, EIF2B4, CTNND1, IFI44, RNF41, MORF4L2, SH3YL1, CYTH2, LMO7, CCDC14, CENPK, MRE11, CSE1L, USP28, PHTF1, SLC25A36, BBS2, NADK, TULP3, ISG20L2, DENND2B, FYRD1, YIPF3, TCEA2, BMAL1, TRIM26, MDM4, JTB, ARFRP1, CIRBP, BRD8, USP34, PARPBP, CDK5RAP1, RTN3, UBE2G2, KIAA0319L, TBCEL, MSTO1, DOCK9, RABL6, IFT80, PPIP5K1, DDX11, NCAPH, CLINT1, EXO1, KRT8, SGSM2, FDPS, RBL1, SORBS2, MRPS7, TPM4, PFAS, SNF8, TEAD1, KIF23, FERRY3, TRAF4, FAM24B, UROD, METTL3, NOLC1, PDCD6IP, CARD8, ZDHHC16, ETAA1, ARNT, TRIM16, SLC35F5, RPS6KB2, REPIN1, SP110, MRPS11, TAF8, CWF19L1, DGUOK, ABHD11, SREK1, FPGS, ELMO2, VRK3, CDV3, ANAPC5, NECAP1, DDX39B, SLTM, TMEM106C, PNKP

Column: 44318_2024_208_MOESM4_ESM.xlsx-AD-ID
Genes (107): TRIM16, ZNF3, CNBP, ZC3H14, NUDCD2, DHDDS, MDM2, TATDN1, MCM8, ARMCX2, RPL17, ILKAP, ZSCAN26, THUMPD2, FIGNL1, SMG9, TRMT2B, TPM4, MOCS2, CDK7, UFD1, INTS7, CERS5, ACOT2, WDR62, ULK3, SCAF11, ZBTB35, BTAF1, HEATR6, SNX11, RPS6KB2, UPRT, NGLY1, WDR26, DHPS, USP19, SLC33A1, ADCY9, HYCC1, PRORP, EPGN, KIF4A, MRPS25, CENPW, RPL41, SARS2, DENND2B, ZBTB44, PER3, DPH5, MYO19, TPM3, ATG4B, PNPLA8, FLOT1, SLC35G2, PLOD2, HNRNPC, MRPL51, NT5C, ZFP62, UPP1, PIGG, ZWINT, ANAPC16, MGAT1, DXO, APEH, SMIM30, HMGN3, IFT80, CDK10, GOSR2, NIPBL, ATXN2, HTRA2, ZC3H7A, ACSS2, MTARC1, IFT122, ZNF283, PIK3R1, NUP98, SLC25A51, ENTREP3, CENPN, MSTO1, MTMR14, SPG11, PDPK1, FKBP10, UBE2G2, ZC3H11A, KLC1, ARMCX5-GPRASP2, PRPSAP2, TACC1, CEP57L1, ACAA2, MTERF1, HNRNPH1, NECAP1, RBM48, TATDN2, NUDT6, ZNF311

Column: 44318_2024_208_MOESM4_ESM.xlsx-CE-ID
Genes (976): COA1, ARMC8, DUS4L, ATAD5, FCHO2, CDK7, TIMM8A, PSMD9, ZNF691, PIP4K2C, SMPDL3A, TMEM181, TDP1, PKIB, AOPEP, MLX, STAT2, CCDC77, CLN3, NOL6, NFX1, TMEM161B, RNF10, AMMECR1L, UBE2Q2, CIAO2A, ZNF3, NSL1, CYP39A1, RPS6KC1, PNISR, WARS1, FXR1, PRKAR2A, DEPDC1, LSM14B, MBNL1, ITGB5, TCF12, PARP6, IDS, DNAAF5, VAMP7, TEAD1, ACADM, IFT172, PRKAA1, SDHAF2, EYA4, PGM3, ATE1, CD164, ZNF202, KIAA0753, KDM6A, TBC1D4, SFXN2, CAPRIN2, SUPT20H, BBS9, SLC11A2, BTF3L4, SLC4A7, BRCC3, CLDN12, GOLGB1, USP19, GOLIM4, ZNF280D, ARMC10, GSTO2, BRD8, GYS1, PPIL2, SLC30A6, GTF2H3, ZNF740, FIG4, KNSTRN, ODR4, PPIP5K1, CPSF7, RLIM, TMTC1, PICK1, CDK2, CEP85, MARK3, NFIB, CCAR1, FERRY3, KITLG, PDE2A, BCL2L11, MAP3K7, UPF3A, TFPI, TBC1D13, SUGT1, VCPKMT, HAUS2, USPL1, CHMP7, NIPSNAP2, DAP3, BCAT2, MTRF1, RPS6KB2, ANAPC5, NIN, TIMMDC1, CHEK2, NFATC2IP, RGP1, CDK10, HNRNPA2B1, DAB2, ZNF266, MADD, ZNF146, RNF19A, EDRF1, AAGAB, YKT6, ATP13A3, RNF212, PDK1, CASP9, MBTD1, CEP250, RAD1, CDC25C, TNIP3, PTER, GTF2H2, TCEAL9, SLC35B3, AVL9, RIF1, MPDZ, BMAL2, DENND6A, UTP6, PATJ, SPOPL, DDX42, ZNF808, DDX39B, PPP4R1, ZNF680, PTCD3, ZNF346, TOP2B, PROSER1, RHBDD1, FBXL5, TBC1D19, AKAP11, IRF2, DIAPH1, ERRFI1, RAB3IP, GLG1, MTR, LSM14A, UBE2F, PMM2, EXOC7, MED31, ZNF2, GLP2R, STRIP1, TBCEL, HENMT1, SF3B3, SGIP1, SRCAP, HUWE1, MTF2, FBXW11, ASPM, DDB2, CENPU, PAFAH2, SLC6A6, ATF7IP2, MKNK1, CLASP1, AZIN1, OARD1, EZH1, ENTREP3, TJP1, TPM4, PRORP, RACGAP1, GOLGA4, ABITRAM, ANTXR1, KIF3A, TTL, FIGNL1, GIGYF2, MPHOSPH9, EPB41L1, PRMT1, EIF6, TC2N, CDK5RAP2, ZNF420, TEK, BMAL1, SETD5, NEIL3, TMEM126B, NEXN, ABHD5, SMG9, EGLN1, C6orf89, DLG3, L3MBTL2, CCDC150, FBXL4, DGUOK, SCML2, MED13, RETSAT, ADAT1, THOC5, SLC35F6, WDSUB1, RNF170, RAB11FIP2, RPL7L1, TMPRSS3, RNF41, IFT80, GPATCH4, GPATCH2L, ZNG1A, ETFA, MTMR14, CLK1, CNTNAP3, TINF2, MINDY3, ZNF217, PFKFB2, PCCA, GLB1L, FANCD2, ANKRD27, G2E3, DHX30, SLC25A26, PABIR2, ZCCHC10, METTL16, CCDC43, RBMS2, ANKHD1, NETO2, FRYL, CPLANE1, CEP41, CDCA7L, IFT52, FRAS1, ANO10, MLLT10, UBR1, DLST, NDEL1, SMARCD1, AHI1, MTA1, THUMPD3, SPECC1L, ELF2, KCTD9, SLC18B1, PRMT2, PCNX2, MFHAS1, AMMECR1, MICAL1, UBE3C, POLR3C, IPO11, INPP5B, USP8, RBM39, PHF14, CPNE2, RRN3, ABCA5, SELENOI, SIRAL2, MTMR12, CCDC18, PRPF40A, MFAP5, SLC9B2, INTS12, VAPB, VPS36, PRPSAP2, ADGRD1, NOL10, PDPK1, L1CAM, DENND2B, PARD3, SPIDR, FANCG, WDR47, RAPGEF2, IGF2BP3, SRFBP1, APBB3, IMMP1L, EIF2B4, MAGI3, DENND5A, METTL8, CHURC1, GDAP2, GPR180, MELK, RSRP1, CENPI, USP31, PEX7, HYCC1, SSBP2, SAP30BP, KIF23, MLH1, RIT1, SUZ12, CD46, PGBD1, CDK5RAP1, CNTNAP1, EXOC3, HMCES, AARSD1, OSBPL1A, FBL, IL7R, VPS8, BORA, USP13, RAB29, PARP8, PLAC8, MNAT1, TTC21B, ZNF780A, PLCB4, FLOT1, FMNL2, DIP2B, TFAM, FAM24B, LTAP1, MAGEA11, R3HCC1L, YIPF1, RBIS, DCAF17, MFF, ELAPOR1, ATG9A, RICTOR, C4orf33, ZC3H7A, RAD17, MDH1, HIRA, PPP2R5D, EEF1AKMT2, NOL9, CCDC14, CEP70, UBL7, DBF4B, CTNND1, COA8, PPP3CB, ZNF559-ZNF177, POP5, TCFL5, UBAP1, WASHC2C, GOSR1, MYOF, FANCL, PARP4, PDK3, GSTM1, MON2, RNF185, MORC4, NVL, NOLC1, LRP8, VRK3, ARHGAP19, GINS1, TMEM135, OSBPL8, SREK1, VPS29, ANXA6, LONRF3, TMEM106C, ZSCAN25, ATXN2L, NME6, OSBPL6, DRAM1, HECTD1, ZSCAN20, PCBP2, VPS54, NAXD, KRABD5, WDR54, MSH3, OSBPL3, CD47, ASAH2B, EIF4E2, AKR1A1, AKIP1, NCF2, PPIP5K2, PALM2AKAP2, ATF6, TBC1D14, NUP54, ELMO2, PTPN2, COG5, CFAP44, METTL14, TNIP1, SPC25, HACL1, EXD2, FBXO4, MRPS18C, COL4A5, ABI1, MYNN, ARMH3, ARID4A, MAP4, CENPN, PHTF2, GTF2H2C, TPD52L1, COP1, EPB41L4A, DONSON, METTL3, TRIM26, LIN9, BIN3, PRC1, TRAF5, BIRC6, MPZL1, PSMG1, RWDD2B, NR2C2AP, DNAAF2, NOP16, TRIM27, MAP3K5, PCGF6, UBE2G2, ING3, CNOT10, EED, ELP3, PAN2, PIP5K1A, OBI1, BTRC, KTN1, FAM219B, AHCTF1, USP4, VPS26C, EYA3, TTC13, EIF3K, CIRBP, GIN1, TUFT1, NPLOC4, SNX24, CSTPP1, USP28, POLDIP3, TEX261, OCRL, TNS4, AP2B1, CXADR, ARFGAP2, CASP8, GAS2L3, ADGRA3, BRIP1, PHF8, UBE2E1, THUMPD2, FKTN, CUEDC1, PI4K2A, MTX2, RFFL, LDLR, SEC31A, MSL3, ADRM1, NARS2, NDUFAF7, TCTN3, MDM2, ELP2, ZNF283, ATG7, PLK4, CHAF1B, RWDD3, CARS1, CEP78, PDE8B, SUCO, URGCP, WWP1, PHLDB2, KIF13A, ZNF28, NBN, AFMID, ADGRG2, PIK3C2B, NT5E, PARPBP, INIP, CEP152, TARBP1, SMAD4, GLS, CEP44, SHPRH, TFDP1, RBM23, NBEAL1, TTC33, GLMN, IFI44, NGLY1, BBS4, ZNF195, LCMT1, FBXL20, LMO7, SLC37A3, TSPAN2, NPNT, TPD52L2, DOCK5, ARGLU1, BPTF, ALKBH3, HIBCH, TPCN2, FANCI, GALNT2, NPAS2, IFT122, C5orf34, GNB5, BROX, ECT2, NPM3, MTMR6, COMMD2, SMYD2, HSPE1-MOB4, STX2, PACC1, EXOC1, CAST, PINX1, POMT2, ZKSCAN4, RPAP3, NME2, PTBP2, TANC2, USP37, TMEM131, PIKFYVE, DCAF10, TIA1, NEDD1, MRPL47, KIAA1191, HDX, ITGA11, RIC1, PRKAB2, AK2, VPS13D, BCAT1, KIAA0319L, ZC3H18, ZNF480, FAM13B, ZFAND3, FXYD5, USP34, SP100, ZNF112, KDM1B, BEX3, TMX2, MAGI1, TDRD3, TRMU, MLEC, MBD5, SYNCRIP, NSMCE2, SRBD1, METTL4, ARMCX5-GPRASP2, APEH, UBAP2, CASP6, WNK1, CDON, KANK1, CENPK, PIEZO2, ZBTB40, NSF, TARS2, TIPIN, TMEM43, RBPMS, MRPL2, ERCC5, HJURP, FSD1L, XPO4, POGZ, SMYD3, UTP25, ZNF721, CUX1, HERC5, CPS1, ATPAF1, DDR2, TBC1D31, TULP3, CWF19L1, PPFIBP1, IFT56, MTOR, DALRD3, ZFYVE26, ACAD9, MORF4L1, CNIH1, AOX1, IQGAP3, TSEN15, IFT140, CEP295, NOTCH2, ARRB2, PMP22, FRA10AC1, ZNF207, DROSHA, TRAF3, RNPC3, PAPOLA, CTPS1, NUMB, MALT1, DMD, LZIC, PXDN, HTT, GSK3B, HSDL2, RASIP1, SPATS2, SUPT4H1, TPRA1, BLOC1S5, ATXN7L1, ANAPC1, RNGTT, TMED4, TOP3A, MOSPD1, ORC2, ADD1, ACSL5, CCNH, CLK4, CEP164, WDR4, SPNS1, SMN2, CLSPN, TRIP13, XPO6, PEX19, UBE2W, EFTUD2, PEX3, CCDC88A, MPV17, OIP5, TFR2, TTC12, CLPTM1L, SCAF8, ST7L, MAP4K4, GTF2I, XRRA1, ANKRD10, RFESD, WDR19, SP140L, NADK, TUBD1, CDA, OPHN1, SLMAP, SGSM3, ZNF37A, UBXN7, MYO1B, MRPL48, SLC35D2, PFKFB4, TMEM62, CASD1, N4BP2L2, RAB22A, SLC25A14, HNRNPLL, IL18, IFT22, SNAPC5, PTPN13, TEAD2, NLRC5, CHD2, IKBIP, STXBP4, ALS2, KAT2B, ZNF140, ZCCHC8, EXOSC2, NT5C2, IFTAP, VAV3, RCOR3, CCNYL1, GRB10, MASTL, AURKA, MCTP1, ALKBH8, PCGF5, XRCC2, CAP2, HPSE, CHD1L, POC5, ATRIP, NDUFAF6, STX8, RBM5, LUZP1, ZMYM1, MDM4, PPRC1, ALG13, DUS2, ALCAM, FBXO25, PXYLP1, RFTN1, KCTD20, KIF24, WBP4, ARHGEF2, NQO1, TRPM7, NIT2, CKAP5, RBL1, SKA1, AASDH, POLQ, ZNF45, JTB, SPRYD3, ACSS2, NEURL4, MCPH1, ABI2, TRMT2B, TEX30, PHF20, CEP192, RAB28, TCEAL8, VARS1, SH2D4A, MYO10, TMPO, ACIN1, SMC5, VRK1, CEP83, EPS15L1, UFD1, SNX17, DDX52, BTBD3, RFWD3, TBCD, WRN, SPPL3, PDHB, SNX25, ZNHIT3, IQCB1, PDS5B, IGFN1, OSMR, PIK3CB, FER, PIGN, DNM1L, ADAMTS6, URB2, LAMTOR3, DCBLD1, INTS3, NDUFV1, ARHGAP18, TSPYL2, MYSM1, BLOC1S6, TRDMT1, NLK, TRABD2A, ZNF33B, TRAIP, CENPV, RMP64, EPB41, UBR7, KLHL12, BBX, PSMD5, NEK4, MTMR2, MEIS1, BRAP, TMEM63A, ARMC9, CCDC25, CCDC90B, BTN2A1, TMTC3, UPP1, LYAR, ZNF638, CEP290, ATG10, SNF8, ZNF700, SLC38A9, MTCH2, UPRT, PI4KB, MARF1, TBC1D5, VWDE, CCDC125, SRSF10, EXO1, TYW3, ZYG11A, TADA2A, PKP4, SMIM7, TRPC4AP, ARMCX2, RANBP3, NCSTN, RAD54B, TRAPPC11, GBF1, LRIF1, ADD3, SRSF7, PPP4R3B, DDX31, TTF2, HNRNPM, ABLIM1, POLE2, CLHC1, FASTKD1, P4HA1, DHRS4, PARP12, TNRC6A, INTS7, ASPH, ZDHHC5, HROB, ZNF430, RBM15, PRUNE1, ME3, PLEKHB2, RPRD2, KAT7, MRE11, DCLRE1C, TOR1AIP2, ANKLE2, ZNF512, NUP93, CEP57, MAPDA, CEP350, PTCD2, USP33, MIS12, PSPH, ATXN3, DNA2, POC1A, SPTAN1, GBA2, RIMKLB, SNRPB, ZC3H14, BBS5, RABEP1, APC, DHRS7B

Column: 44318_2024_208_MOESM4_ESM.xlsx-RI-ID
Genes (103): PBX2, SNX17, CHD1L, XRRA1, SLC5A6, PNKP, RCCD1, THYN1, ARMCX5-GPRASP2, NCBP3, MRPS7, NEDD1, TNFRSF10B, PDE4DIP, GTF2H4, THOC6, DPM2, ULK3, DDX39B, RND3, IFRD2, ZWINT, CSNK1D, GPS1, KANK1, FN1, ABCB6, ZFAND2B, YIPF3, UROD, FAM32A, CTPS1, TTC9C, CREBZF, NUDT16, METTL3, FKBP10, NADK, ACADVL, TIMM21, TUBB4B, CIRBP, DXO, TTC23, RAD17, CPSF7, CYTH2, TRAPPC2, SARS2, ARGLU1, GGA3, MRPS12, PXYLP1, MYO19, CWC25, KCNMB3, GIGYF1, MSTO1, NDUFV1, CLK2, IPO4, DDX41, FAM50A, DENND4B, PRMT2, TMEM63A, SGSM2, FANCG, HTRA2, NR1H3, SPTLC3, WDR11, CLPP, INTS3, FADS3, ANAPC5, PMPCB, RPS21, GBA2, NUDT6, DALRD3, ZBTB35, WDR55, MCM7, FXR1, RABL6, GTPBP2, SNAPC3, RECQL, ZMYM2, CPNE1, AAAS, EIF2B4, U2AF1, PLPP5, NISCH, RPS6KB2, NDEL1, ZNF142, HGH1, TRAF4, ZNF576, RPL24

Column: 44318_2024_208_MOESM5_ESM.xlsx-AA-geneSymbol
Genes (123): GORASP1, FAM219B, POLG, ZCCHC10, PDCD6IP, CPLANE1, SMG7, TRIM27, ARL16, NME6, BEX3, CCDC82, RBM3, ANAPC5, LMO7, CCDC18, PPIP5K1, RECQL, ENOSF1, IL32, SLC25A39, SUPT20H, PPP6R3, RBM5, STRIP1, FPGS, PTBP2, PHTF1, DXO, MORF4L2, PON2, PDPR, ZMYND8, RSRP1, PCID2, NECAP1, FTH1, JTB, DPH5, PFN2, RBM39, RPS6KB2, RNF216, NUP62, MED17, APTX, ALG9, FYRD1, TAB3, GPATCH4, SCAF4, RPAIN, TMEM141, RTTN, SREK1, CNTROB, DMTF1, SEC24C, STIL, RNH1, CARS2, SMC4, ZNF346, DTX3, RPL22L1, KIRREL1, RNPC3, CELF2, SLTM, MOV10, DDX39B, MGAT4B, DOCK1, CYB5R1, TTC31, ST6GALNAC4, CEP70, NACA, HMGN1, SLC43A3, TRMU, RPL4, WDR11, CLINT1, BRD9, MLX, TSLIG1, METTL15, SMYD2, TASOR, PLAGL1, ZDHHC13, IL15, NFRKB, SEH1L, RSRC2, PAF1, USP33, BRPF3, CAPRIN2, CENPA, PFDN5, CUEDC1, SRSF5, MARCHF6, CIRBP, EPHA5, CCDC150, PMM1, MANEAL, RNF181, NABP1, MYL6, KHDC4, CCHCR1, RASAL2, ARFGAP2, ETAA1, WHR1, CLK1, SORBS2, CSE1L, CENPV

Column: 44318_2024_208_MOESM5_ESM.xlsx-AD-geneSymbol
Genes (129): RNF185, IFT52, EWSR1, SNX11, MYL6, SLC8B1, ITPR1, PRPSAP2, NECAP1, PLEKHB2, CRB1, PSMA4, TTC19, RLIG1, EPB41L4A, FLAD1, BTAF1, CTNND1, DDX47, ZNF559-ZNF177, CDK5RAP3, BECN1, CERS5, BCL2L11, TBC1D8, NAA40, NT5C, MPRIP, KAT6B, FBXW2, UPF1, TSLIG1, CPNE1, NCOR2, ATOSA, HDLBP, NDUFAF7, NPRL2, EXOSC2, POLL, HNRNPH1, TACC1, UBAP2L, CCDC88A, UBQLN1, RANBP3, MCM8, FPGS, GSTK1, ADPRM, AKAP8L, TMEM218, RNF31, EEF2K, STRADA, BIRC6, CLN3, RABGGTB, CPSF7, COA1, ZC3H11A, WDR26, ADCY9, SUPT7L, DUS4L, ZNF101, USP34, CWC25, ABCA5, HMGN3, HMGN1, ATG16L1, MARF1, PCBP4, TRAPPC6B, FXYD5, IFT22, SNRPN, MMS19, MTX1, ZSCAN26, PGAP2, IL4I1, KLC1, OSBPL3, TINAGL1, NECAP2, CCDC14, TRAF5, CSF2RA, EYA4, ZNF37A, KCTD9, CNBP, AURKB, BDH2, SEC31A, MTARC1, SREK1, CCNL1, HNRNPC, RABL2B, CPLANE1, CD46, PNISR, RAPGEF2, FIGNL1, SELENBP1, RMND1, BRPF1, NUP98, IVD, ENSA, ZNF3, POLR3H, EIF6, ZBED11, RWDD2B, UBE2T, HPS4, CLIP4, TTC8, EME1, REPS1, PARPBP, PFKM, TSC1, UPRT, TAF6

Column: 44318_2024_208_MOESM5_ESM.xlsx-CE-geneSymbol
Genes (1728): SRSF10, NEURL4, TFPI, KIAA1191, TMEM126B, DZIP3, NUP107, ACADM, SETD7, PSME3IP1, ZNG1F, RGS5, MRRF, CEP41, SGO1, RHOQ, MOSPD1, TMED3, CCNT1, UQCRH, TNIP3, CHAF1B, ZNG1E, UBE2Q2, SCAMP1, ARHGAP23, TRIM16, ADGRG2, PIK3C2B, ACACA, YAP1, CCHCR1, CD320, KANK1, ECT2, AHI1, HTT, IGFN1, NBAS, RPS6KC1, MGA, RBM5, SUZ12, AKAP10, CCM2, IPO11, MTMR1, PARPBP, HUWE1, SZRD1, OSBPL9, LZIC, RICTOR, NPM1, CCDC14, LSS, PRAME, CDKL3, ELP2, NEXN, MAP3K7, G2E3, PLA2G4A, CDA, TINF2, GTF2H2, THOC5, AP3S2, DEPDC1, TYW3, STAT3, ELMOD3, COL8A1, CASD1, ADAT1, NR2C2AP, TOM1L2, EI24, SNF8, EFHD2, FKTN, SPNS1, UEVLD, ELAPOR1, RPS15A, LRR1, RANGAP1, RBIS, SMG9, IMMP2L, RLIG1, VPS11, CENPU, OTUD3, PRMT1, SERGEF, IFI44L, PLEKHG2, VPS35L, SMN2, DHX57, SRSF1, CTH, GBP2, NAPG, CSNK2A1, SIRAL1, OGFRL1, ZNF430, FDPS, ARHGAP32, REL, PHC3, DONSON, ZNF45, CDKL5, PLAGL1, PTK2, MTRFR, PEA15, MRPS18C, OXCT1, METTL16, RANGRF, STRN3, NFIB, TARBP2, TXNDC17, ZC3H13, DMD, RSRP1, HNRNPLL, FCF1, SPIDR, GABARAPL1, KIAA0319L, LAMTOR3, IFT172, DARS2, POC5, BLOC1S6, AMBRA1, MLX, VCPKMT, ZNF75A, ZC3HC1, MARCHF7, COPZ1, INIP, ZRANB2, ACIN1, SREK1IP1, MON2, MMS19, ZNF565, APEH, XRCC3, FCHO2, DMTF1, PPFIBP1, PWP1, TXNRD1, SMC1A, LAS1L, ADD3, SNX25, ST3GAL5, ZDHHC17, CD47, BDP1, GTF2H2C, FYN, SNAP23, SYNJ2BP, TEX30, TRPS1, EXOG, USP42, GALK2, PPARA, PFKFB4, OSBPL3, RFWD3, SORBS2, BCS1L, ZNF266, MITD1, MAMLD1, TULP3, ZNF761, EEF1AKMT1, STYXL1, MAPK9, FHL2, EDIL3, TM2D1, DNAAF2, VPS26C, RBM47, PCSK7, SYNCRIP, EXOC3, ERGIC2, DDX39B, MCTP2, NUP85, CNTNAP3, CDC45, HARS2, SCML2, TOP3A, LRRC42, AFF4, DCUN1D4, CBY1, TRA2A, ZNF616, ABI1, PRKAG1, FOXN3, TERF2, PDE8A, USP40, NBPF9, ZC3H7A, HROB, DHRS4, TMTC1, SSR2, NDRG1, OCRL, BCOR, HIVEP1, EPB41L1, WRN, IFT122, AKIP1, TSEN2, NSUN4, USP13, CEP70, BRIP1, ZNF680, CENPV, ZFAND3, ITSN1, LUZP1, RFFL, CACNB4, TBX3, SEMA3D, COASY, BANP, HNRNPAB, HIVEP3, CDIN1, SUB1, ATP13A3, DDIAS, R3HDM2, MFHAS1, PIK3CB, EFL1, COL4A3, SRSF11, BAZ2B, TSLIG1, DRG2, BTBD1, TMEM214, ZKSCAN5, DSTYK, GDAP2, DIP2B, KATNIP, SECISBP2, SLC5A6, MORF4L1, SRRM1, RHBDD1, WNK1, DHRS7B, FAM227B, RASEF, PARD3, ELOC, CFDP1, SLC46A1, SMARCD1, AGTPBP1, ENTREP3, NRG1, CPNE2, DDX55, MPHOSPH8, PUM2, ARMC9, RTF2, ING3, ALS2, DHX30, PLK4, FAM76A, CDK5, MTSS2, TPD52L1, CCDC90B, PRXL2C, RLIM, RAP1GAP2, ANKRD10, IFI27L1, RBM15, HMGXB3, ATXN3, AMIGO2, KMT2C, TPR, HMGN5, LPCAT4, ALG3, CTBP2, TMEM267, FNIP1, RFESD, GALE, ALG2, COPS7A, NUP62CL, C18orf21, ARMC8, ZNF638, CPNE1, NONO, MTX2, USP3, YIPF1, MAP2K5, TMX2, TMPRSS3, PPP3CB, PLAC8, THYN1, NAA60, FBXO25, IQGAP3, ERCC6, UFD1, CNNM2, PDK3, DENND2B, ARMCX2, CCDC150, NME7, EED, ASPM, MADD, TBC1D22A, ATPAF1, ADGRL2, DCAF10, SPDL1, IMPA1, STEAP4, VPS54, CHM, ZSCAN25, MTMR14, PRELID3A, ZKSCAN2, MARK1, CARD8, PFDN5, FAIM, INTS12, MRPL30, LIMCH1, MATR3, SYNJ2BP-COX16, CEP290, COPG2, CEP78, RFX5, TBC1D19, BORA, TMEM63A, RCE1, DOCK9, RNF14, EPC1, CREBBP, ANKHD1, HPSE, ASH1L, POGZ, CEP192, PIEZO2, PGM3, SNX24, MAPK1IP1L, NLRP1, DUSP16, STAT6, ERI3, HMGCL, NPHP3, NHSL1, ZNF317, RPAIN, ARFGAP2, KRABD5, TSEN15, SLC39A9, SCAF11, CCDC82, EIF2B4, FERRY3, INTS13, CIP2A, CLASP1, KIAA1328, RNF146, SETD5, NOP16, NEIL3, ELF2, HAUS2, AGFG2, MKNK1, BROX, ARHGAP1, IGF2BP3, GRB10, POFUT3, BTN3A2, P4HA1, CENPN, BLTP1, RHOBTB1, C6orf89, HNRNPUL1, AVL9, ULK4, EXOC1, MFN1, MAGI1, OIP5, SSH1, ZNF611, MRPL48, UBE2E1, ZNF260, ARRB2, IKBKB, PSMD5, PCNT, ZNF346, ETV6, EIF3E, MACF1, RBM23, ZNF320, ARID4A, USP43, MTCH2, CKAP5, PACC1, OPN3, PCBP4, METTL6, BTRC, PRDM2, SLC25A36, CCNB1IP1, DRAM2, PAX6, PRPSAP2, MCTP1, SELENBP1, AASDH, TTC33, SRRM2, RPL7L1, ATP2C1, MPHOSPH6, MFAP5, ANAPC15, ATXN1, ZYG11A, UBLCP1, SRP19, STRADA, TARS2, ZMYM5, GLT8D2, WDR19, PLEKHB2, PARP8, NDC1, TCTN3, PRORP, METTL14, LSM14A, GAS2L3, PCM1, WDR35, GPS2, PRKRIP1, PKP4, SLC9B2, USP34, AMMECR1L, PAN2, MDH1, OPA1, NARS2, TBC1D9B, POP4, XRN1, PBRM1, QTRT2, ORC4, FAM107B, ARHGEF10, PPP2R5C, ZNF217, SLC18B1, MARK3, NETO2, TBCEL, GK, DENND1A, ATXN2, ALKBH2, VRK1, MATCAP1, CPLANE1, ANP32A, METTL4, ZNF559-ZNF177, FXR1, SEPTIN9, SUCO, HOOK3, LETMD1, DENND4C, NME6, GTF2I, ZNF112, VPS25, CDH12, COL25A1, HSDL2, VPS28, PTPN23, CTPS1, ABI2, SNX14, ESYT2, ZCCHC17, THRB, XIAP, ZNF808, TAF6, ZCCHC10, TTC23, MTMR6, TMPO, ZC3H18, PIGT, HP1BP3, EIF3K, NDUFAF6, PEAK1, ARID5B, CWF19L1, GOLGB1, SCHIP1, ICE2, SMOC1, HNRNPH1, RAB28, IQCB1, HDX, KLHL20, ELMO2, PLEC, PCBP2, AK2, NSMCE2, PACRGL, MIPOL1, ILF3, LGMN, ZNF383, KAT6A, NSL1, QKI, TIA1, CSPP1, ARHGEF11, RAB34, EXO5, EPG5, IFRD1, TMUB2, CCPG1, TMEM219, GUCD1, NIT2, CENPE, ZNF875, GPR107, BOLA2-SMG1P6, MYO18A, BRD9, FN1, HAUS1, COMMD3, NRIP1, PTPDC1, FLNB, KLC1, LRIG2, PALM2AKAP2, NPNT, BBOF1, HIPK3, DCUN1D1, LRRC28, N4BP2L2, ANKLE2, CHURC1, PTPA, GSTM1, CREBZF, IFT80, IMMP1L, METTL8, TTC8, IL20RB, SIPA1L2, MARK2, VEPH1, KIF20A, TBC1D5, LETM2, LIAS, UBQLN1, PRPF39, GOLGA4, ZNF3, DMXL1, ZNF197, TIMMDC1, BBX, PCGF5, PHF1, RFX3, KIF3A, PIGF, ACTR1A, GRK6, TPK1, GOSR1, TARBP1, NAA15, LPP, XPO1, CCDC18, RNF121, CDCA3, DDX31, DCLRE1B, OARD1, POLL, FRRS1, CAMK2D, MOK, HACL1, UBE2D4, RAB30, CARM1, AZIN1, SLC38A5, IFT22, ELP3, CENPK, KIF23, ANXA6, FAM219B, SENP3, HMGCR, ZSCAN20, PREPL, KDM1A, CNOT10, TPD52L2, CAMK2G, NUMB, IQCK, SMYD3, USP15, ENTPD5, NUP54, CCDC43, AIP, ZNF92, RWDD3, GABRE, DBF4B, KNTC1, HENMT1, PMP22, CCT7, RABGGTB, EPGN, XRCC2, PGAP2, RECQL, PFKM, SUN1, FNBP1, RAB5IF, ITGAE, FAM120AOS, KAT2B, EDEM2, IFT25, ABL2, CNOT8, MPHOSPH9, TOP6BL, GMPR2, WDR20, COMMD2, SLU7, CLK1, ZFYVE26, POGK, CASP8, DLG4, CSNK1D, AP2B1, CHIC1, NDUFB5, EVA1C, TTL, TTC39C, MYO1B, RIF1, ABCD4, AKAP8L, SLC22A3, NAXD, KMT2D, MBD5, TFRC, QTMAN, FASTKD4, BARD1, ADARB1, TRIM26, NUMA1, CARS2, RFC2, PCMTD1, MLEC, NOL9, SPECC1, STIM2, DDB2, PEX14, DPM1, ATG7, SIK3, RANBP3, ITPA, TBC1D13, HNRNPA2B1, FBXO22, OCIAD2, APBB2, COPS3, RO60, FAM13B, ANO10, RAD51AP1, ESPL1, BNC2, DMAC2, ENOSF1, PARP6, ENSA, MAPDA, CCDC66, MTRF1L, B3GALNT1, ZMYM1, RBM12B, PMM2, ZFP69B, CTDSP2, JMJD8, PTGES3, TMEM268, SH2D4A, ANKRD18B, SREK1, GREB1L, STAC, RNPC3, GAS6, LTAP1, FANCG, RPE, RFC1, DRAM1, L1CAM, ZNF195, RNGTT, KLHL5, PEX2, BNIP1, TPRKB, BPTF, LRBA, ZNF585B, SH3YL1, SPIN1, HNRNPC, NT5C, APP, SIN3B, GORASP1, DLST, TRIM27, ARMCX5, SAMD4A, ZNHIT3, MYO5B, SEC13, GFPT2, ABHD5, FHL3, DIAPH1, MAP4, HMGXB4, CHN1, RCHY1, GBP3, NOLC1, COG5, TBC1D4, ERBIN, WDR59, ARPC4, PIP4K2C, PHLDB2, ALPK2, TMEM45A, PPP1R12B, SEC31A, EHMT1, NCOR1, CNTNAP1, DIMT1, R3HCC1L, ZNF740, IVNS1ABP, PRPF6, ERMARD, ZNF138, BAG6, MTR, TOGARAM1, MAP2K1, NDUFAF7, C4orf33, AOX1, PAK1, ZNF384, FANCL, TMEM14B, PPIP5K2, SDCCAG8, MTERF4, RNH1, RAF1, STIL, VPS53, UPF3A, SLC9D1, BRCC3, MTF2, MTUS1, SCLY, IRAK4, TEAD1, ZNF700, ASAH2B, CDS1, RPL36A, HDHD5, ACSS2, RPL17, NCS1, FASTKD1, ADSL, TRAF5, SHMT1, ME3, NCSTN, ELL2, ICMT, KIAA0586, ANKS1A, ARF3, MCRS1, RBL1, ANAPC1, ALCAM, YTHDF2, CCP110, FKBP10, IFTAP, ACYP1, PRKAB2, E2F4, FANCB, TFCP2, GGCT, OSBPL8, CCNYL1, ZNF473, RCBTB2, NOL6, TMEM181, FEZ2, PIKFYVE, EXOSC10, CDK5RAP1, RAVER2, RIC8B, SLC25A12, SLC25A26, SMC4, ORC2, UFM1, SRSF7, PINX1, MRPL9, TLE4, TSPAN2, PRELID3B, UTP6, CEP44, RNF41, ZNF692, PBX1, DUS4L, LRRC23, CCDC91, RHBDD2, ANXA2, SYNJ2, DPAGT1, PAPOLA, SPATS2, KRIT1, ZNF35, SLC25A20, EMC8, AURKA, TMEM68, TRABD2A, AMPD2, KIF24, XPO4, POC1A, CDC25C, CHD3, VRK2, BTF3L4, RARRES2, SLC35B3, INTS3, PBXIP1, FBXL13, HORMAD1, ZNF530, EMP3, IP6K2, LARP7, NCOA6, GLS, MCTS1, HNRNPD, ITGA11, MELK, ZDHHC20, GAPVD1, FAR2, PUS3, DAG1, MSL1, USP4, NAA16, THOC2, INPP5B, KLHL12, UTP25, VPS29, SLC25A17, MSH3, PPP2R5D, WDR47, KIF2C, BEND6, TULP4, POLDIP3, ALMS1, STRIP1, CDK5RAP2, NBPF15, CD44, RPS5, CYP2R1, BUD23, TCOF1, POLE2, MDC1, ZFAND1, PPP4R3A, IL15, PUM1, RERG, MTHFSD, TCEAL1, LYPD6B, BRCA1, GPATCH4, TRAPPC6B, FIP1L1, MPDZ, ZNF557, MYSM1, SLMAP, CCDC88A, MBIP, ZNF714, USP33, MTX3, UPP1, RABEP1, GLT8D1, FLOT1, PEX1, ASCC1, FGFR1, ZC3H11A, QDPR, ERRFI1, SMAD4, RNF212, DNAJA3, PCGF6, RNF19A, SFI1, PRKAR1A, ZNF567, OSBPL6, CTNND1, GIGYF2, SDR39U1, TPRA1, GGA3, POLG, SPART, UBE2I, NIPSNAP2, COPS7B, CUTC, ZSCAN29, WDR53, HERPUD1, PHKA1, MFF, MEF2A, KIAA0753, ZC3H14, OMA1, ZNF573, STK36, PHF14, ARIH2, CARS1, MBNL2, SP110, GABPB2, MINDY2, CLK4, UBAP2, CNOT2, SLC6A6, XPC, GYS1, PDCD10, FBXL5, ATXN7L1, CEP162, SEC61A2, TRIM5, USP54, NDEL1, NOD1, CHEK2, CDK7, EDC3, TYK2, PLCB1, CCDC77, PRUNE2, RBM6, PDS5B, MBNL1, CALD1, CAST, SUGP2, ERI2, OS9, MYL6, RACGAP1, HDLBP, SLC26A6, ZNF655, PPIA, NREP, LUC7L, PI4K2A, DPH5, PWWP2A, CLOCK, PASK, NGLY1, KIF13A, IKBIP, ZNF765, STXBP4, SAFB2, SLC37A3, FANCM, TARS3, PSMA4, RAD17, MCPH1, EEF2K, TET2, EXOSC1, ETV1, ZNF211, ZFAT, VRK3, PIBF1, AAMDC, NUFIP2, PHF5A, ZNF280D, TMEM11, TBC1D7, DDX11, AKAP11, TMEM234, BECN1, IL36R, FBXL4, RAP1B, SUSD1, ODF2L, SIPA1L1, GLRB, EIF4E2, THUMPD3, SLC25A39, SLC25A14, ADD1, CASK, TMEM192, ARL16, MRPL2, GCFC2, RIC1, STARD4, REXO5, HYCC1, NCOA7, GLMN, SHLD2, PABPC4, CEP350, USP8, PRR3, ANKFY1, PLCB4, BNIP2, SUPT20H, ANKRD36, ARHGAP5, UROS, UGP2, ARMH3, TMEM106C, UCHL1, FANCI, NAGK, SLC30A6, IL18, TMEM161B, DDX42, ZSCAN32, MTFMT, COPG1, E2F6, CCNH, RRBP1, TDP1, GRIPAP1, DOCK4, PABIR2, COX20, ANO4, AGA, RNF167, LPIN1, ZNF2, ZNF28, NFKB1, PEX5, DEMA1, SLC38A1, ALKBH3, PTGR1, DYNC2H1, HM13, MTNAP1, STAG2, EPN2, TJP1, TOR1AIP2, RCOR3, PTER, PHYKPL, TAB3, PRSS21, ST3GAL4, CNTRL, CRELD1, POLR3C, SP100, MED31, ZNF329, SKA1, IL7R, PDK1, VIRMA, PTGR2, MPZL1, TFDP1, PPP1R18, NFATC3, PICALM, CHEK1, MAGI3, RAD1, FUBP3, ZNF420, AUH, RPRD2, BOD1, KTN1, CAMTA1, NIN, RBBP6, ZNF146, SMARCA1, BMAL1, POGLUT3, GCN1, PDE8B, DCLRE1C, REPS1, FBXO4, SDHAF2, ACOT9, NABP1, RIT1, MTRF1, TNRC6A, TTC13, ZMYM4, ARHGAP18, ERCC1, SRFBP1, MRPS15, ITGB1BP1, PRUNE1, GSTM4, TRMU, METTL3, EVI5, CPEB4, SNRPD2, PPRC1, ZNF283, DCAF8, CA5B, ZFX, NPRL3, GOLM2, LRP8, ZNF140, MORF4L2, MBD1, NACA, STK38L, CD46, SENP2, KDM6A, RETSAT, ING5, PICK1, TSC1, RPS6KB2, NECAP1, PTCD3, TBL1XR1, USP19, ZNF232, FXYD5, USP10, AGAP1, INTS9, PRPF40A, CBLL1, SLC35F5, GOLGA2, HSPE1-MOB4, ADAMTS6, NT5E, ETS2, TXNDC11, CEP295, NAPA, GRHPR, SMAD6, PLSCR4, ZBTB38, DALRD3, IFT56, TBCD, APC, PEF1, ZGRF1, TBC1D31, PSPH, TIPIN, SLC38A9, PNISR, TMEM116, ARHGAP17, ZNF7, EXO1, FIGNL1, TBL1X, HDAC3, HMGN1, SPPL3, MICOS10-NBL1, SUSD5, LGALS8, PARL, KNL1, FER, ANLN, BDH2, CUEDC1, WIPI2, ZNF33B, SEPTIN7, MMS22L, EDRF1, PDCD6, VEZT, DDHD1, KITLG, NFIC, TOM1L1, GIPC1, NDUFV1, AARSD1, SFT2D2, LIN9, ACSL3, PTPRA, FAM24B, POLQ, KLHL8, DCUN1D2, OGT, MISP, MAGEA11, ARID1B, RAPGEF2, LUC7L3, SCLT1, TCEAL9, MINDY3, RAB29, ZNF562, ZKSCAN4, HPS5, NCF2, GUF1, MUC1, ZNF263, CLK2, LMO7, PPP2R3C, KLF12, NDE1, RBM39, GTF2IRD1, TATDN1, PMM1, TEAD2, MPPE1, CAPRIN2, SMG5, PSTPIP2, CCDC25, COP1, FAM185A, LARP1, AMTN, MDH1B, MARF1, AFMID, MRPL33, C5orf24, STX2, ZNF585A, CCDC32, ENAH, PIGB, FOXN2, CLSTN3, TRMT2B, PPIE, PLEKHM1, RPAP3, CEP250, DST, ATF7IP, CENPI, BAG4, RUFY2, ABLIM1, RERE, IFT88, MRE11, USO1, IDS, FBXW11, KAT7, PKIB, ATP7A, PTBP2, XPO6, NUP62, HIBCH, RMND1, MAP4K4, CEP85, ARFRP1, KNOP1, FLOT2, PPP4R3B, DENND5A, NAF1, GLP2R, BTN2A1, SDHC, NOL10, AOPEP, ST7L, SF3B3, MPV17, MBD4, EML3, ODAD2, CHMP7, TFAM, NPLOC4, LMBRD1, LGR4, DCAF6, TCFL5, FAM53C, NBR1, SUGT1, EPB41L4A, INVS, ARHGAP44, BIRC6, BRD8, TMTC3, CDK2, ENTR1, CAPN7, TRDMT1, MEIS1, ZNF512, TUBD1, GUSB, RNF114, NDUFS4, TPGS2, DNM1L, KCTD20, SLC27A4, SENP1, SMC5, ZNF561, MAPKAP1, RNF213, ZNF691, EGFLAM, AURKB, DHX35, SYNE1, TRERF1, CCDC125, PAM, SPINK13, CHD1L, CHTF8, DPH7, SLC50A1, UBE2H, CLN3, PRRC2B, SNAPC5, UBE4B, VAV3, ATG10, USP37, ARHGAP12, PHF21A, BRCA2, SRBD1, LCMT1, ATXN2L, EXOC7, SMPDL3A, TRIM37, DGUOK, IFI44, SLC12A8, CCAR1, ZNF621, NT5C2, CPSF7, HDAC8, YKT6, UBE2Z, VEGFA, DENND6A, MSL3, GIN1, ING4, ZNF566, CDKL1, NFATC4, DCAF17, RPL37A, AKR1A1, VPS8, RWDD2B, ITGB5, PDE2A, TAF15, NIPA2, YY1AP1, PSMD4, RBMS2, ZSCAN31, SENP5, PILRB, YEATS4, GBA2, LONRF3, CSTPP1, PXDN, TNIP1, ACBD6, ZNF426, TRIQK, DNAL1, MLLT10, CELF1, RMP64, ZNF841, IFT52, KLHL13, KANSL2, PDPR, BCL2L11, DROSHA, ARMC10, UBE2G2, MLLT3, USPL1, UBE2F, ZNF202, RNF185, WDR62, TASOR2, ALKBH8, AKAP9, INPP5F, BBS4, KCTD9, ASAP1, NBN, PTDSS2, PDHB, ATAD5, TTC31, NR2C1, RESF1, MPDU1, ZCCHC8, CPS1, RSRC2, EXOSC2, NF2, PDXDC1, PSMG1, EXD2, PAK3, ST3GAL1, UBXN2B, SCMH1, HMBS, MFAP2, NAV1, WHR1, CAP2, GLIPR2, EPB41, PGBD1, MAPKBP1, TUT4, CYLD, DOCK5, LRCH3, PHTF2, TRMT1, NDUFA10, MYNN, CIAO2A, PRC1, ABRAXAS2, AHCTF1, DHX37, USP31, TMEM131L, PHF8, DPH3, TICRR, CSF2RA, GOLIM4, EIF6, CDK10, DGLUCY, YIPF3, EYA4, BCL2L13, PROSER1, YBX3, MTFR1, MKS1, WASHC2A, ZNF100, MCFD2, CXADR, SETX, SLC43A3, TRNT1, BBS9, KCTD10, ZNF519, TASP1, PRP4K, CMC2, TADA2A, GLYR1, ZDHHC16, PXMP2, OSGEPL1, KCTD6, AP4B1, MLH3, SMCHD1, TSPYL2, RAPGEF1, ATG16L1, CASP1, OBI1, PVR, CDCA7L, DNAJB4, SNUPN, POFUT2, MDM4, FRMD4A, FNIP2, ATF6
